Paper: PMC8375309
Gene lists read by software from the paper's tables and supplementary files (Rummagene). Names were converted to human gene symbols, whatever the organism studied; row order is not kept.

Column: fcell-09-669145.nxml--Unnamed_0
Caption: The landscape of 21 m6A regulators’ expression pattern (**Table 1**)  The basic information of the included m6A RNA methylation regulatorsENSG00000091542ENSG00000107581ENSG00000140718ENSG00000122566ENSG00000092199ENSG00000159217ENSG00000073792ENSG00000016797ENSG00000164944ENSG00000145388ENSG00000127804ENSG00000165819ENSG00000162775ENSG00000259956ENSG00000146457ENSG00000083896ENSG00000047188ENSG00000149658ENSG00000198492ENSG00000185728ENSG00000123200
Genes (21): ALKBH5, EIF3A, FTO, HNRNPA2B1, HNRNPC, IGF2BP1, IGF2BP2, IGF2BP3, METTL14, METTL16, METTL3, RBM15, RBM15B, VIRMA, WTAP, YTHDC1, YTHDC2, YTHDF1, YTHDF2, YTHDF3, ZC3H13

Column: fcell-09-669145.nxml--Unnamed_2
Genes (20): ALKBH5, EIF3A, FTO, HNRNPA2B1, HNRNPC, IGF2BP1, IGF2BP2, METTL14, METTL16, METTL3, RBM15, RBM15B, VIRMA, WTAP, YTHDC1, YTHDC2, YTHDF1, YTHDF2, YTHDF3, ZC3H13
